Paper: PMC6558954
Gene lists read by software from the paper's tables and supplementary files (Rummagene). Names were converted to human gene symbols, whatever the organism studied; row order is not kept.

Column: Data_Sheet_1.xlsx-S6-Unnamed_3
Caption: sample ranged from 6.45 to 10.41 with a total of 83.28 folds genome coverage (**Supplementary Table S1**)  Click here for additional data file
Genes (499): ABCA12 ABCC1 ABCC6 ABHD17A ABL2 ACACB ACSBG1 ADAM2 ADAM8 ADAMTS18 ADAMTS7 ADAT1 ADGRL3 ADH4 ADH5 ADH6 ADPRM ADPRS AGO3 AGO4 AK6 AKAP11 AKAP3 AKAP6 ALDH1L2 ALDH7A1 ALDOB ALKBH2 ANGPTL1 ANK1 ANKRD1 ANKRD23 ANKRD39 ANKRD66 ANO6 AP1M1 APPL2 ARFIP1 ARHGAP15 ARID1B ARMC1 ARMC2 ASNS ASS1 ATIC ATP6V0A1 ATP6V0D2 ATP6V1H AXL B4GALNT4 BAG3 BCL2A1 BEND4 BLVRA BOD1 BRINP3 BRK1 BRSK2 BTBD2 BTRC C1orf216 C2CD4B CA6 CACNA1E CADPS2 CAGE1 CAMK2B CAMK2G CAPRIN2 CASP8 CAVIN1 CCDC125 CCDC172 CCDC93 CCL20 CCT2 CCT4 CD109 CD74 CDC123 CDC20B CDH13 CEMIP2 CETN1 CFAP161 CHD5 CHRNA6 CHST11 CIB2 CIB3 CLDN23 CLRN3 CLSPN CNNM3 CNOT3 CNR2 COA1 COL8A2 COLEC12 COMMD1 COTL1 CRH CSMD1 CSN1S1 CSN2 CSNK1G2 CTNNA2 CYP2S1 CYP4A11 CYP4A22 CYP4B1 DAB2IP DCDC1 DDX56 DGKH DHTKD1 DNAJC25 DNAJC3 DNAJC4 DNAJC5B DNM3 DPPA2 DPPA4 DRC9 DSP DYRK4 DZIP1 EAF2 EAPP ECPAS EDEM3 EMC3 ENO1 ENOX1 ENPP6 EPB41L5 EPHA5 ERCC6L2 ERRFI1 ESM1 ESPNL FAM124A FAM161A FAM178B FAM20B FAM32A FAN1 FANCD2 FANCD2OS FASTKD2 FBH1 FBXL13 FBXO15 FBXO4 FER1L6 FERMT3 FLACC1 FLRT1 FN1 FOXF2 FOXI3 FRMD5 FRS2 FSTL4 FYTTD1 FZD1 GABARAPL2 GABRA2 GALNT18 GALNT8 GEMIN2 GIMAP4 GIMAP5 GIMAP7 GIPC2 GJA4 GJB3 GJB4 GJB5 GMDS GNG10 GNG4 GPR107 GRIK1 GRM4 GZMA GZMK HABP2 HBE1 HECW1 HEG1 HMCN2 HMGXB3 HNRNPUL1 HOOK3 HRAS HS3ST2 HSH2D HSPBAP1 HTR5A HTR7 HUS1 IDH3A IGF2BP2 IL16 IL18R1 IL18RAP IL2RA ILDR1 INHBA IPO8 IRAK2 ITPR2 JMJD4 KARS1 KAT6A KCNA6 KCNAB2 KCNIP4 KCNJ12 KDM3A KIAA0319L KIF26A KIRREL3 KLF16 KLHL36 LDB3 LENG1 LHCGR LINGO2 LIPH LMLN LMNB1 LMNTD2 LNX1 LPAR1 LRCH3 LRRC17 LRRC32 LRRC56 LRRFIP2 LYST MACF1 MACROD1 MACROD2 MAK16 MAP1B MAP3K13 MARCHF1 MARVELD2 MATN1 MB21D2 MBIP MBOAT7 MCEE MDH1B MEAK7 MED13L MED27 MEP1A METAP1 MGAT1 MGAT4C MON2 MORC1 MPHOSPH10 MRPL50 MTFR1 MTHFS MTMR10 MUC13 MYO10 NAA40 NAB1 NCAM1 NCDN NCS1 NDST1 NDUFA9 NIPBL NLRP3 NMNAT1 NOTO NOVA1 NOX4 NPAS2 NPAS3 NPC1L1 NPHP4 NPY2R NRAP NTM NUDCD3 NUDT22 NUDT5 OCLN OGDH OPN4 OR11L1 OR2B11 OR2K2 OR2S2 OR51M1 OR51Q1 OR52E2 OR5AR1 OR5M11 OR5M3 OR6C76 OR8S1 OSBPL11 OXCT1 PAG1 PALM2AKAP2 PARK7 PCDH15 PDE6A PEDS1 PGAP4 PHAX PIGK PIP4K2A PIRT PKHD1 PKP3 PLA2G7 PLAU PLCL1 PNLIPRP3 PNN PNRC2 PPEF2 PPIF PPM1H PPP2R2B PRADC1 PREX1 PREX2 PRIMA1 PRKAG2 PRKCQ PRKD1 PROX1 PRPF31 PSMB2 PTCHD4 PTGR1 PTH2R PTPRB PTPRE PTPRO PTPRR PXDC1 QRFPR RAB11FIP5 RAB8A RAD17 RALB RALGPS2 RAMP1 RBP7 REEP1 REG3A RETREG1 RGS2 RGS20 RHEB RIMOC1 RIOK1 RNF122 RNF144A RNF170 RPL31 RPL35A RPP30 RPS14 RPS9 RSPO4 RTTN RUBCN SCAMP4 SCLY SEC23A SEC61A2 SEMA4C SEMA5B SENP2 SERPINB12 SERPINB13 SERPINB4 SEZ6L SH2D7 SH3BP5L SHOC1 SIGIRR SKAP1 SLAIN2 SLC15A2 SLC22A23 SLC26A2 SLC49A4 SLC9A4 SMAD2 SMIM20 SMYD5 SNAP47 SNX6 SOCS6 SORBS1 SORBS2 SPDEF SPMIP10 SRSF10 ST6GALNAC5 ST8SIA5 STARD5 STAT3 STIP1 STK17A STOX2 STXBP5L SULT1E1 SVOP SYT1 SYT2 TAC1 TAF9 TBC1D2B TBC1D8 TCF4 TCOF1 TDRD6 TEKT2 TENM4 TERF2IP TFAP2E THAP1 THBS2 TIAL1 TIGD4 TIMM21 TKTL2 TMA16 TMA7 TMC3 TMC4 TMED4 TMEM176B TMEM185B TMEM220 TMEM231 TMEM41A TNFRSF9 TOR3A TRAPPC3 TRAPPC6B TRIM55 TRIM58 TRPM1 TRPT1 TSEN34 TTC7B TTI2 TUBGCP2 TXN TXNDC8 TXNL1 UACA UBE2F UBE2V1 UBE4B UGGT2 UNC79 UNG USH2A USO1 USP30 UTF1 UTP18 VHL VWA8 WAPL WASHC4 WDFY3 WDR7 WIF1 ZCCHC24 ZFAND5 ZFAND6 ZFP62 ZMIZ1 ZMYM4 ZNF189 ZNF354B ZNF483 ZNF608 ZNF618 ZNF672 ZNF692

Column: Data_Sheet_1.xlsx-S7-Unnamed_3
Caption: sample ranged from 6.45 to 10.41 with a total of 83.28 folds genome coverage (**Supplementary Table S1**)  Click here for additional data file
Genes (375): ABCF1 ADA2 ADCYAP1R1 ALPI ALPL ANAPC4 ANKRD63 ANXA10 ANXA2 AP2S1 AP5B1 APOLD1 ARFGAP2 ARHGAP35 ARMH3 ASAP3 ATAT1 ATE1 ATP1A2 ATP1A4 ATP6V1B2 ATP6V1E1 ATXN7L1 BANF1 BCL2L13 BECN2 BTNL2 BTRC BZW1 C15orf62 C1QA C1QB C1QC CACNA1D CAMK2D CAMP CAPN1 CARMIL1 CASQ1 CCBE1 CCDC152 CCDC175 CCDC40 CCDC51 CCDC85B CCDC86 CCDC9B CCNB2 CCNDBP1 CCNO CD48 CD6 CDA CDC20B CDC42EP2 CECR2 CELA3B CFL1 CHAF1B CHP1 CILK1 CLDN14 CLIC4 CLK1 CNNM2 CNTLN COL17A1 CST6 CTSW CYP19A1 DDB2 DDHD1 DDOST DDR1 DDX4 DDX47 DHX16 DHX29 DIRAS2 DISP2 DNAJC17 DPF2 DRAP1 DTNA E2F2 ECE1 ECEL1 EFEMP2 EHBP1L1 EHD4 EIF1AD EIF4G3 ELOA ENTPD7 EPB41 EPB42 EPG5 EPHA8 EXD1 EXO1 FABP3 FAM234B FAM81A FAM89B FBXO9 FGF8 FIBP FLOT1 FOSL1 FOXN3 FRMD8 FSIP1 FUCA1 GAA GABBR1 GAL3ST3 GALE GANC GCHFR GCM1 GHR GHRHR GIMAP7 GIMAP8 GINS2 GLDN GMEB1 GNL1 GPR135 GPRC5A GPRC5D GPX8 GRHL2 GSE1 GSG1 GSTA2 GSTA3 GSTA4 GSTA5 GTF2H4 GUCA1A GUCA1B HAUS2 HEBP1 HECW2 HIF1AN HLF HMGCL HNF4G HP1BP3 HPSE HSPB3 HSPG2 IER3 IFNAR1 IFNAR2 IGSF8 IL10RB IL17A IL17F IL31RA IL6ST INO80 IRF6 ITPKA IVD JKAMP JMJD7 KAT5 KCNB2 KCNIP2 KCNJ10 KCNJ9 KCNK16 KCNK17 KCNK7 KCNS3 KCTD3 KHDRBS1 KIAA0825 KIF17 KLRC1 KLRC2 KLRD1 KLRK1 KNSTRN L3HYPDH LAMC1 LAPTM5 LDAH LDLRAD2 LRRC57 LRRC9 LTBP1 LTBP3 LYPLA2 MACO1 MAP1LC3C MAP3K11 MAP3K5 MAP7 MAPKBP1 MATN1 MCIDAS MCM3 MDC1 MDGA2 MMD MOG MRPS10 MRPS18B MS4A10 MS4A15 MS4A18 MS4A8 MSRA MTCL1 MTREX MUS81 MYO1E MYO5A MYO5C MYOM3 NDUFAF2 NDUFB8 NHLH1 NIF3L1 NKX2-3 NME6 NOX4 NPM3 NRM NSMAF NT5C2 OGA OPRD1 OR10C1 OR12D2 OR12D3 OVOL1 PACRG PACSIN3 PAK6 PCDH17 PCNX4 PDK1 PINK1 PITHD1 PKD2L1 PKHD1 PLA2G4B PLA2G4D PLA2G4E PLA2G4F PLCB2 PLXNB1 PNRC2 POLA2 POLR1H POLR2M PPIL3 PPP1R10 PPP1R11 PPP1R14D PPP1R18 PREX2 PRKN PRPS1L1 PRR3 PTGDR2 PTP4A2 PUS7 RAB2A RAB3C RAD51 RALYL RAP1GAP RAPGEF4 RCC1 RELA REPIN1 RFX7 RHOV RINT1 RMDN3 RNASEH2C RNF111 RPAP1 RPL11 RSRC1 RSRP1 RTF1 SART1 SCD SCYL1 SEC31B SERINC2 SH2D5 SH3GLB1 SIGLEC15 SLAMF1 SLC15A3 SLC18A1 SLC1A5 SLC25A28 SLC25A45 SLCO5A1 SLF1 SLK SNAP23 SNRNP40 SNX16 SNX32 SOX5 SPDYC SPINK8 SPINT1 SPTBN5 SRGN SRRM1 SRSF10 STMN2 STN1 SULF1 SUMO3 SYF2 SYT14 SYVN1 TAF12 TAF8 TBC1D16 TBC1D22A TBCA TCEA3 THBS1 TIGD3 TM4SF4 TMCO5A TMEM132A TMEM14A TMEM50A TMEM62 TMEM87A TRAF3IP3 TRERF1 TRIM10 TRIM15 TRIM26 TRIM31 TRIM39-RPP21 TRIM40 TRNAU1AP TSGA10IP TUBB TYRO3 UBR1 UNC13C USH2A USP48 UTP25 VANGL2 VARS2 VPS18 VPS39 WDR72 WNT4 WNT8B WWTR1 ZBTB40 ZCCHC17 ZFP57 ZFYVE19 ZNF106 ZNF462 ZNRD2

Column: Data_Sheet_1.xlsx-S8-Unnamed_3
Caption: sample ranged from 6.45 to 10.41 with a total of 83.28 folds genome coverage (**Supplementary Table S1**)  Click here for additional data file
Genes (255): ABHD17A ACTN1 ADAM11 ADAMTS19 ADGRA2 ADGRG7 AFM AKAP10 AKAP13 ALDH3A2 ALOX12 ALOX15 ANKRD27 AP1M1 APOD ARHGEF15 ARL15 ASB5 ATP4A AURKB BAG5 BCL3 BCL6B BDH1 BLCAP BORCS6 BRF2 BTBD2 BTF3L4 C1QBP CALB2 CALHM1 CALHM2 CALHM3 CASD1 CASP8 CBLC CCDC42 CDC50B CEACAM16 CEACAM19 CEBPG CEP250 CEP89 CEP97 CERKL CIB3 CKAP2 CKB CLCA1 CLCA2 CLCA4 CMTR2 COA8 COL8A1 CPED1 CPOX CSMD1 CSNK1G2 CTC1 CYSTM1 DCAF5 DEFB119 DEFB123 DEFB124 DERL2 DHX33 DHX35 DMPK DMWD DOCK2 DPYSL3 DTWD2 EFTUD2 EOMES EPB41L3 EPN2 ERCC1 ERGIC3 ETV2 FAAP24 FAM107B FAM32A FBN2 FLACC1 FOSB FOXA3 FOXI1 FXYD1 FXYD3 FXYD5 FXYD7 GFAP GJC1 GLI3 GOT1L1 GPATCH1 GRAMD1A GRAP HAUS5 HEPACAM2 HIGD1B HM13 HPN HS3ST2 HSH2D HSPB3 HTR6 HYDIN IFNAR1 IFNAR2 IL10RB IRGC ISOC1 ITGA4 ITGA8 KCNN4 KLC1 KLF16 LGI4 LMX1A LRRC75A LYPD5 LYPD8 MAMDC2 METTL4 MFSD6L MIS12 MKLN1 MPP7 MROH8 MYH10 MYL9 MYPOP NANOS2 NBL1 NDC80 NDEL1 NDRG3 NEK3 NEK5 NEURL1 NLRP1 NLRP3 NNAT NOVA2 NUDT19 NUP88 NXPE3 ODF4 OPA3 PCNP PDCD11 PDE1C PELP1 PEPD PFAS PFDN1 PGM2 PIGL PIK3R6 PLAUR PLPBP POLQ POLR1G PPM1N PPP2R1A PRKN PRPSAP2 PRRC1 RAB11FIP1 RAB8A RABEP1 RANGRF RASSF6 RBL1 RBM42 RELL1 REM1 RGS9BP RHPN2 RNASEK RNF222 RNPC3 RPAIN RPL24 RPL26 RPN2 RSPH6A RTN2 SACK1G SAMD9 SBSPON SCAMP4 SCN1B SEMA5B SERINC5 SGCE SHROOM1 SIX5 SLA2 SLC25A35 SLC27A6 SLC47A1 SLC47A2 SLC49A4 SLC5A10 SLC6A11 SLC7A9 SMCHD1 SMG9 SOWAHA SPAG4 SPATA4 STAB2 STK32A STXBP5L SYCP1 SYMPK TAGAP TBX15 TDRD12 TERF1 TFG TGIF2 THBS4 TLDC2 TMCO4 TMEM107 TMEM200C TMEM45A TNR TRAK2 TRMT61A TRPV2 TSHB TSPAN2 TVP23B TXNDC12 UBB UGT2A1 UPK1A VAMP2 VASP VDAC1 VPS36 VPS50 WARS2 WDR17 XXYLT1 ZBTB11 ZBTB14 ZNF286A ZNF496 ZNF536

Column: Data_Sheet_1.xlsx-S9-Unnamed_3
Caption: sample ranged from 6.45 to 10.41 with a total of 83.28 folds genome coverage (**Supplementary Table S1**)  Click here for additional data file
Genes (73): ABHD17B ADAD1 ADGRA3 ADI1 ALLC AMHR2 ANGPT4 ANKRD13A CAMTA1 CDK13 CEMIP2 COLEC11 CORO2B DCDC2C DGKH DNAJC5B DUSP26 DZIP3 FAM124A FANCC FRG1 GALNT8 GDA HNF1A IBTK IL18R1 IL18RAP IL2 IL33R IL36R INTS10 INTS6 ITGB8 KCNA6 KCTD3 KIF2B KIRREL3 KLF12 KLHL1 LCA5 METAP2 MYRFL NIPBL NOVA1 NPAS3 OASL OSBPL11 OTUD7A RAB3IP RASGRP1 RNASEH1 RNF122 RPL17 RPS6KA5 RPS7 RSPO4 SEC61G SERPINE3 SLITRK6 SMG1 SNTB1 SP1 SP7 TECRL TMC1 TRAT1 TRIM55 TSLIG3B TSPAN5 TTC7B USP44 VWA8 YTHDC1

Column: Data_Sheet_1.xlsx-S10-Unnamed_3
Caption: sample ranged from 6.45 to 10.41 with a total of 83.28 folds genome coverage (**Supplementary Table S1**)  Click here for additional data file
Genes (247): ADAM10 ADCY1 ALPL ANXA2 AP5B1 ARMH3 ATP8A2 ATP8B4 BAHD1 BANF1 BCL2L12 BIN3 BLOC1S2 BNIP2 BTRC CALHM1 CALHM2 CALHM3 CAPN1 CAPN3 CARD14 CCAR2 CCDC3 CCDC40 CCDC85B CCDC9B CCNB2 CD300LB CD48 CDA CDC50B CDCA5 CDK18 CELA3B CFL1 CGNL1 CHAC1 CHCHD7 CHST14 CHUK CLRN3 CNNM2 CNTNAP5 COL17A1 CPT1C CST6 CTSW CTXN2 CWF19L1 CYB561A3 DDB1 DDOST DDX4 DDX56 DISP2 DLL4 DMBX1 DRAP1 ECE1 EFEMP2 EHD4 EIF1AD EIF2A EIF4A3 EIF4G3 EMP1 EPHA8 EXD1 FAM43B FAM81A FBXW4 FERMT2 FGF8 FIBP FOSL1 FOXB1 FRMD8 FSIP1 GAA GABRA1 GABRA6 GABRG2 GAL3ST3 GANC GCNT3 GMEB1 GPR176 GTF2A2 H2AC11 H2AZ2 H2BC3 HAUS2 HECW2 HIF1AN HNRNPR HP1BP3 HPS6 HSPG2 IL31RA INO80 IRF3 ITPKA IVD JMJD7 KAT5 KAZALD1 KCNIP2 KCNJ11 KDM2B KHDRBS2 KIAA0825 KIF17 KNCN KNSTRN LBX1 LDLRAD2 LDLRAP1 LEMD1 LIPC LRRC10B LRRC57 LTBP3 LYN MACO1 MAN1C1 MAPKBP1 MATN1 MDGA2 MGA MINDY2 MKNK1 MNAT1 MOB3C MOS MRPL49 MTCL1 MUL1 MUS81 MYEF2 MYO1E MYO5A NDUFAF1 NDUFB8 NEURL1 NOSIP NPC1L1 NPM3 NRXN2 NUCB2 NUDCD3 NUSAP1 OGA OGDH OIP5 OPRD1 ORC5 OTUD1 OVOL1 PDCD11 PDLIM2 PIP4K2A PKD2L1 PLA2G4B PLA2G4D PLA2G4E PLA2G4F PLAG1 POLA2 PPIA PRKCH PRKN PRMT1 PRR12 PRRG2 PUM1 RAB12 RASGRP2 RNASEH2C RORA RPAP1 RPS20 RPS6KC1 RRAS RTF1 SACS SART1 SAXO4 SCAF1 SCD SCYL1 SDR16C5 SEC31B SELENOT SERP1 SF3B2 SGCG SGSH SH2D5 SH3PXD2A SIRPB1 SIX1 SIX6 SLAMF1 SLC12A1 SLC24A5 SLC26A11 SLC38A6 SLCO5A1 SLF1 SLK SNAP23 SNX32 SORBS3 SPDYC SPTBN5 STK17B SULF1 SYK SYT7 SYVN1 TBC1D16 TCF12 TKFC TLX1 TM7SF2 TMED4 TMEM138 TMEM216 TMEM87A TRMT5 TSGA10IP TYRO3 USP48 VPS18 VPS39 VPS51 VWCE WNT4 WNT8B YTHDF2 ZBTB40 ZFPL1 ZMIZ2 ZNF106 ZNF175 ZNF621 ZNHIT2

Column: Data_Sheet_1.xlsx-S11-Unnamed_3
Caption: sample ranged from 6.45 to 10.41 with a total of 83.28 folds genome coverage (**Supplementary Table S1**)  Click here for additional data file
Genes (222): AAR2 ABI3BP ACAP2 ADAMTS19 ADGRG7 AGPAT5 ALCAM ALOX15 AMY2B ANKRD55 APBB3 APC2 APOD ARL16 ARL8A ARRB2 ARTN ASB5 ASXL1 ATP6V0B B4GALT2 BDH1 BLCAP BMP2 BPIFB2 BPIFB3 BPIFB4 BPIFB6 CAMK1D CAMLG CCDC137 CCDC175 CCDC24 CCDC3 CCDC61 CD14 CD22 CD48 CEP19 CEP250 CEP89 CEP97 CHST8 CKM CLN8 CMSS1 COL8A1 CPNE1 CXCL16 DAZAP1 DHX35 DLG1 DLGAP4 DMPK DMWD DND1 DOCK2 DPH2 DPY19L3 DPYSL3 DROSHA DSN1 EIF4EBP3 EML2 EPB41L1 EPB41L3 ERGIC3 ERICH1 EXOC3L2 FAAP100 FBN2 FBXO45 FFAR1 FFAR2 FFAR3 FGF1 FILIP1L FOXA3 FOXI1 FSCN2 FXYD1 FXYD3 FXYD5 FXYD7 GAMT GDF5 GHRH GIPR GNRHR GPM6A GPR37L1 GPR4 GRAMD1A HARS1 HARS2 HAUS5 HGS HIF3A HPN HTATSF1 IGFL1 IK INSYN2B IPO13 ISOC1 KRTDAP LGI4 LGR6 LNP1 LRRCC1 MAG MANBAL MARK4 MBD3 MED11 MELTF MINAR2 MROH8 MRPL12 MTCL2 MYL9 MYPOP NCBP2 NDRG3 NDUFA2 NDUFS7 NFKBIZ NFS1 NIT2 NLRP3 NNAT NOL4L NPLOC4 NRROS NTRK2 NXPE3 OPA3 OR10K1 OR2B11 OR2G2 OR6Y1 OXLD1 PAK2 PCDHA3 PCSK4 PDE6G PELP1 PGLYRP1 PHF20 PIGX PIGZ POLQ PPP1R2 PPP2R2B PTPN7 QPCTL RBL1 RBM12 RBM39 RBM42 REEP6 RNPC3 ROMO1 RPL24 RPN2 RPS15 RSPH6A RTN1 SCN1B SEC24A SEC61G SENP5 SEPTIN7 SIX1 SIX5 SIX6 SLA2 SLAMF1 SLC27A6 SLC2A9 SLC35A4 SLC6A9 SLC7A9 SNRPD2 SPAG11B SPAG4 SPATA4 SPCS3 SRA1 SRC ST3GAL3 STAP1 STK32A STXBP5L SUCLG2 SUN5 SYMPK TAGAP TBC1D23 TCF3 TDRD12 TFG TGIF2 TLDC2 TMCO6 TMEM200C TMEM45A TOMM70 TSPAN10 UBA6 UBE2T UQCC1 UQCR11 VDAC1 WDR17 WDR53 WDR55 XKR5 ZBTB11 ZBTB20 ZMAT2 ZNF507

Column: Data_Sheet_1.xlsx-S12-Unnamed_3
Caption: sample ranged from 6.45 to 10.41 with a total of 83.28 folds genome coverage (**Supplementary Table S1**)  Click here for additional data file
Genes (30): ADGRL3 ADI1 ALLC ATP6V0D2 BOD1 CHD5 COLEC11 DCDC2C DNAJC25 DUSP26 FAM124A GNG10 INTS6 KCNAB2 LIPH MAP3K13 MBIP NPHP4 OR6C76 OTUD7A OXCT1 PIGK RIMOC1 RNASEH1 RNF122 RPS7 SENP2 SERPINE3 ST6GALNAC5 TMEM41A

Column: Data_Sheet_1.xlsx-S13-Unnamed_3
Caption: sample ranged from 6.45 to 10.41 with a total of 83.28 folds genome coverage (**Supplementary Table S1**)  Click here for additional data file
Genes (11): ADCYAP1R1 CHAF1B CLDN14 FBXO9 FOXB1 GCM1 GHR MAP3K5 MAP7 TRIM10 TRIM15

Column: Data_Sheet_1.xlsx-S16-Supplimentary_Table_S16_Count_of_the_number_of_missense_variants_in_genes_overlapping_selected_regions_in_Muturu
Caption: sample ranged from 6.45 to 10.41 with a total of 83.28 folds genome coverage (**Supplementary Table S1**)  Click here for additional data file
Genes (184): A3GALT2 ABCG2 ABO ACTA2 ADAMTSL2 ADGRF1 ADGRF5 ADI1 ADRA1A AFG2A AGER ALLC ALOX12B ALOX15B ANKEF1 ARHGAP30 ARHGEF37 ARMC9 ARRB2 ATP1A1 B3GNT7 BMP5 BOD1 C12orf71 C5orf52 CAPN8 CAPS2 CARD9 CASP14 CCDC150 CCDC185 CCDC187 CCSAP CD34 CD38 CFAP418 CHAF1B CLDN14 CLK4 CORO2A CRB2 CSF2RB CYP24A1 CYP27A1 DAGLB DCAF13 DCDC2 DCDC2C DDN DEFB1 DIPK1B DNAH10 DNAH8 DNLZ DRC2 DUSP5 EGFL8 EIF4B FAM124A FAS FSCB FZD6 GABRA5 GHRHR GLIPR1L1 GLO1 GPLD1 GPSM1 GPX5 GPX6 GUCY2D GZF1 HACL2 IDO2 IFT54 IGSF21 INPP5E IQCF2 IQCF3 IQCF5 IQGAP3 ITGA11 KCNN2 KCP KIAA0319 KLHDC9 KMT2D KRT10 KRT12 KRT20 KRT23 KRT28 LAMA3 LAP3 LAT2 LCOR LIPH MAP3K13 MAP3K5 MEF2D MRS2 NCF4 NCOA2 NID1 NOTCH4 NPC1 NRP1 NUDT6 OR10A4 OR12D3 OR14J1 OR2J3 OR5V1 OR6A2 OR6C75 OR8D2 OR9G9 OSBP2 PARP3 PBX2 PCBP4 PCDH8 PER2 PIGK PLA2R1 PPP2R2C PPT2 PROM1 PTGR2 RALGDS RBBP8 RFX2 RIPOR2 RNASEH1 RNF122 RPL29 RUNX1T1 SARDH SCN7A SERPINE3 SFT2D1 SLC38A11 SLC38A4 SLIT1 SMC3 SNAPC4 SPP1 STX2 SUSD4 SYNGR1 SYNGR2 TAB1 TBC1D2 TCN2 TDP2 TDRD7 TEX15 TFEC TG THSD7B TIA1 TMC6 TMC8 TNRC6C TNS2 TRAPPC12 TRIL TRIM10 TRIM15 TRIM26 TRIM40 TSBP1 TSTD1 TULP1 USP21 VAV2 VEZT VMAC WDR49 WFS1 WNT10B ZNF365 ZRANB3 ZSCAN23

Column: fgene-10-00442.nxml--Gene
Caption: uncharacterized gene on BTA 12 and the remaining three within NID1 on BTA 28 (**Table 5**)  Genes containing fixed Muturu unique and shared missense variantsPIGKTRAF3IP1GHRHRTFECTNS2DDNUncharacterizedCD38, PROM1TBC1D2CCDC187SERPINE3SRYALOX15BBOLA-DQA5BOLA-DQA2BOLA-DQBRIPOR2NID1
Genes (13): ALOX15B CCDC187 DDN GHRHR IFT54 NID1 PIGK RIPOR2 SERPINE3 SRY TBC1D2 TFEC TNS2
